Paper: PMC11789269
Gene lists read by software from the paper's tables and supplementary files (Rummagene). Names were converted to human gene symbols, whatever the organism studied; row order is not kept.

Column: CRE2-11-e70079.nxml-Table_2-Gene_ID
Genes (9): HDGFL2 PPP1CB CPNE7 KLF16 CLIC2 RCVRN STX19 ZBED2 GIMAP4
